Paper: PMC7310503
Source: Rummagene, which extracts columns of genes from supplementary tables. Genes are given as human symbols even where the study used another organism, and not in the table's order.

Column: 12964_2020_539_MOESM2_ESM.docx-0-Gene
Caption: was extracted from HCC cell lines using Trizol Reagent (Invitrogen, CA, USA). Total RNA (**1**)  Additional file 1 Supplementary Fig. 1 The prognostic value of glycolysis-related genes in HCC. Supplementary Fig. 2 The correlation between glycolysis-related genes and the glycolysis signature. Supplementary Fig. 3 Expression pattern and roles of OPN in HCC cells. Supplementary Fig. 4 Expression pattern and prognostic value of OPN in HCC tissues. Supplementary Table 1: Primers used in this study. Supplementary Table 2: Group information
Genes (12): ACTB, CYP3A4, HK2, HSD17B13, IYD, LDHA, LECT2, PFKL, PKM, SLC10A1, SLC2A1, SPP2
